Paper: PMC6752309
Gene lists read by software from the paper's tables and supplementary files (Rummagene). Names were converted to human gene symbols, whatever the organism studied; row order is not kept.

Column: 41436_2018_46_MOESM1_ESM.xlsx-Table_S6-Unnamed_4
Caption: with at least one published association with primary HCM in the literature (Supplementary Table **S1**)  Supplementary Tables
Genes (5): LAMP2, MYBPC3, MYH6, MYH7, TPM1
